Paper: PMC5746395
Gene lists read by software from the paper's tables and supplementary files (Rummagene). Names were converted to human gene symbols, whatever the organism studied; row order is not kept.

Column: oncotarget-08-110444.nxml--Gene_symbol
Caption: DMRs in promoters among the different cytogenetic risk groups and molecular risk groups of 2**1**  18 hyper-DMGs associated with higher cytogenetic and molecular risksBARD1BCL9LCLEC11ADEFB1FOXD2GUCY1B2aHNRNPA1P33aIGF1IL18ITIH1LSP1MIR3150BaMIR4638aP2RX6PLECaRNASE3TUBA3FPaTUBGCP2
Genes (13): BARD1, BCL9L, CLEC11A, DEFB1, FOXD2, IGF1, IL18, ITIH1, LSP1, P2RX6, PLEC, RNASE3, TUBGCP2

Column: oncotarget-08-110444-s003.xls-DMGs-Unnamed_3
Caption: with de novo AML and all samples are fully described in Table 3 and **Supplementary Table 6**
Genes (85): ABCA4, ABI3, ACRBP, AGPAT4, AOC1, AP2A2, ARHGEF3, ARL5C, BARD1, BCL9L, BGLAP, CARHSP1, CD86, CDH5, CERS2, CHRNA6, CLEC10A, CLEC11A, CNDP2, DEFB1, DEPDC5, DHRS4, F2RL2, FAM216B, FLT1, FOXD2, GNGT2, GP6, GPR20, GPR3, H1-1, HAMP, HPSE, IGF1, IGF2BP2, IL18, IL27, INF2, ISYNA1, ITIH1, KCNE3, KCNJ4, KMT5B, LAMB2, LCN8, LGR6, LIME1, LNX1, LSP1, NDRG1, NEIL1, NET1, P2RX6, PGAM1, PLEC, PLXNB2, PRR5, PTX4, RARA, RASSF2, RGS12, RNASE3, RUFY4, SGK1, SLC45A4, SLC6A12, SLC7A8, SLC9C2, SLC9D1, SPON2, STON2, SULT1A1, TCP10L, TIMP2, TMEM178A, TMEM235, TMEM71, TMEM91, TRAF1, TRPV3, TUBGCP2, UBE2E2, USP38, ZBED3, ZFP41

Column: oncotarget-08-110444-s003.xls-DMGs-Unnamed_7
Caption: with de novo AML and all samples are fully described in Table 3 and **Supplementary Table 6**
Genes (82): ADAMTS19, ANKRD30B, BRINP1, BTBD3, C10orf53, CA10, CEP126, CFTR, CPNE8, DNAH9, DSE, EYA4, FIGN, GABRA2, GABRB3, GHSR, HOXA6, HOXA7, HOXC11, HOXC4, ID4, INTU, IRX4, KCNA4, KCNH7, KCNIP4, KCNK1, KCNN2, KRT72, LIN7A, LRATD1, LUZP2, LYNX1, MAP3K13, MSX2, NALF1, NBEA, NEFM, NKX6-1, NRG1, NRG4, OTOP1, OTX2, PCDHA10, PCDHA13, PCDHA8, PCDHAC2, PCDHB15, PCDHB6, PCDHGB6, PCSK1, PHYHIPL, PROM1, SCGN, SEMA6D, SLC5A7, SLITRK3, SORCS3, SYBU, TAC1, TBX20, TBX5, TFAP2B, TRPA1, VGLL2, VSTM2A, ZC2HC1A, ZFP2, ZIC1, ZIC4, ZNF135, ZNF300, ZNF502, ZNF560, ZNF728, ZNF729, ZNF793, ZNF814, ZNF835, ZNF841, ZNF98, ZSCAN1

Column: oncotarget-08-110444-s003.xls-DMGs-Unnamed_11
Caption: with de novo AML and all samples are fully described in Table 3 and **Supplementary Table 6**
Genes (33): AKAP11, ATP9B, BARD1, BCL9L, CLEC11A, CSTA, DEFB1, DNAH12, FOXD2, H3C3, IGF1, IL18, ITIH1, KLHL28, KRT80, KTN1, LPAR2, LSP1, NBR1, NCAPH, NHSL1, NXF1, P2RX6, PLEC, RNASE3, SERPINB13, SLC2A11, STXBP2, TMEM52, TUBGCP2, UTP23, ZBTB44, ZNF718

Column: oncotarget-08-110444-s003.xls-DMGs-Unnamed_15
Caption: with de novo AML and all samples are fully described in Table 3 and **Supplementary Table 6**
Genes (52): ADGRL4, BNC1, BTBD3, CABLES1, CACNB2, CADPS, CASR, CCDC81, CCK, CFAP95, CKMT2, CLEC3B, COL11A1, CRHBP, DBNDD2, DCBLD1, FOXA2, GALNT5, GAS2, GHSR, GPR78, GRM1, HMSD, HOPX, HOXA6, HOXB2, HOXB5, HOXC11, L1TD1, MKX, NEFM, OSR2, OTX2, PCDHA6, PCDHGA11, PCDHGA5, PCDHGB4, PCDHGB6, PCSK1, PENK, POLG, RAX, SGPP2, SLC16A1, SLC2A14, SOST, STK3, TBX20, TMEM26, UGT3A1, ZIC4, ZNF502
